Paper: PMC8780910
Gene lists read by software from the paper's tables and supplementary files (Rummagene). Names were converted to human gene symbols, whatever the organism studied; row order is not kept.

Column: CPR-55-e13160-s002.docx-0-Primer
Caption: the GAPDH gene. The sequences of specific primers for RT‐PCR are listed in Table **S4**  Table S4  Click here for additional data file
Genes (17): ANGPT2, ANGPTL4, CCL13, CCL2, CXCL1, CXCL3, CXCL5, CXCL6, CXCL8, FRZB, FZD7, GAPDH, PDGFRA, SFRP4, VEGFA, WNT3, WNT5A
